Paper: PMC9597639
Gene lists read by software from the paper's tables and supplementary files (Rummagene). Names were converted to human gene symbols, whatever the organism studied; row order is not kept.

Column: Table1.DOCX-0-Genes
Caption: Click here for additional data file
Genes (19): PCLO FLG LRP1B CSMD1 SPTA1 XIRP2 KRAS MUC16 ANK2 RYR2 ZFHX4 COL11A1 TP53 FAT3 USH2A TTN NAV3 ZNF536 CSMD3
